Source: Rummagene, which extracts columns of genes from supplementary tables. Genes are given as human symbols even where the study used another organism, and not in the table's order.

Genes (6): AFG2B BCAR1 CASP6 DTNBP1 MAK SC5D
Column: 12864_2015_Article_1970.nxml--ID
Caption: It shows that the gene expression level of HDL-deficient mice had significant differences in 1**4**  The influential genes found when the DAR algorithm was applied to the data in Callow et al. [19]540SPATA5L1Apo CIIIApo AISC5DCASP65053DTNBP1MAKBLANKCAS1

Paper: PMC4606551
